Paper: PMC5359753
Gene lists read by software from the paper's tables and supplementary files (Rummagene). Names were converted to human gene symbols, whatever the organism studied; row order is not kept.

Column: fncel-11-00070.nxml--READ
Caption: is associated with a CTG repeat expansion within a non-coding region (Koob et al., **1**)  Published transgenic Drosophila lines for modeling repeat expansion-associated diseasesHDSBMADRPLASCA1SCA3 (MJD)SCA6SCA7SCA8SCA17FXTASDM1DM2C9ORF72-associated ALS-FTD
Genes (10): AR, ATN1, ATXN1, ATXN7, CACNA1A, CNBP, DMPK, HTT, TBP, TWNK
